Paper: PMC9652449
Gene lists read by software from the paper's tables and supplementary files (Rummagene). Names were converted to human gene symbols, whatever the organism studied; row order is not kept.

Column: 41467_2022_34527_MOESM7_ESM.xlsx-Fig4a_Supp_Fig10d-e-PE_ON-Same_data_as_in_Supplementary_Figure_10d
Caption: SuperFi-Cas9 are not shown on this figure, but data are available in Supplementary Data **3**  Supplementary Data file 3
Genes (9): EPHA3, DNMT1, HEXA, EPHA8, RUNX1, PRNP, EMX1, HBB, RNF2

Column: 41467_2022_34527_MOESM7_ESM.xlsx-Supp_Fig8b-CBE-SITE
Caption: SuperFi-Cas9 are not shown on this figure, but data are available in Supplementary Data **3**  Supplementary Data file 3
Genes (5): EMX1, EPHB3, EPHA3, CCR5, EPHA8

Column: 41467_2022_34527_MOESM7_ESM.xlsx-Supp_Fig8b-CBE-C_edited_to_T
Caption: SuperFi-Cas9 are not shown on this figure, but data are available in Supplementary Data **3**  Supplementary Data file 3
Genes (11): BBS9, SUPT20H, C5, PLAC8, C12orf57, C3, C2, C6, C9, C7, C4A
